Paper: PMC9068788
Source: Rummagene, which extracts columns of genes from supplementary tables. Genes are given as human symbols even where the study used another organism, and not in the table's order.

Column: 42003_2022_3365_MOESM4_ESM.xlsx-Fig_2c-Gene
Genes (10): POU5F1B, ZNF292, POU5F1, ZNF444, MAZ, KLF7, KLF6, ZNF770, SP3, ZNF581
